Paper: PMC10199090
Source: Rummagene, which extracts columns of genes from supplementary tables. Genes are given as human symbols even where the study used another organism, and not in the table's order.

Column: 41597_2023_Article_2220.nxml--Gene_symbol; 41597_2023_Article_2220.nxml--Human_ensgid
Caption: culture media. The top 18 genes based on this ranking are shown in Table **4**  Top18 genes based on experimental designENSG00000134363ENSG00000140450ENSG00000165507ENSG00000100341ENSG00000134824ENSG00000169710ENSG00000065361ENSG00000090238ENSG00000124253ENSG00000165175ENSG00000101577ENSG00000110046ENSG00000154258ENSG00000197822ENSG00000141738ENSG00000130173ENSG00000198189ENSG00000143257
Genes (15): ACKR2, BICC1, CAVIN1, CNNM3, COL1A2, COL3A1, COL6A3, DDX56, ERBB3, FBN1, MAGED2, MMP2, MT1A, SMPDL3A, STMN1

Column: 41597_2023_Article_2220.nxml--gene_symbol; 41597_2023_Article_2220.nxml--ensgid
Genes (18): ABCA9, ANGPTL8, ARRDC4, ATG2A, DEPP1, ERBB3, FADS2, FASN, FST, GRB7, HSD17B11, LPIN2, MID1IP1, NR1I3, OCLN, PCK1, PNPLA5, YPEL3
